Paper: PMC8055027
Gene lists read by software from the paper's tables and supplementary files (Rummagene). Names were converted to human gene symbols, whatever the organism studied; row order is not kept.

Column: pgen.1009238.s007.xlsx-Sheet1-Gene
Caption: **S1 Table**  Primer sequences.(XLSX)  Click here for additional data file
Genes (6): BTBD19, CALM3, GAPDH, MEPCE, MYADM, TRIM33
